Paper: PMC6405761
Gene lists read by software from the paper's tables and supplementary files (Rummagene). Names were converted to human gene symbols, whatever the organism studied; row order is not kept.

Column: 41598_2019_39473_MOESM4_ESM.xlsx-Common_U251_and_U87_N5_DOWN-257_common_elements_in_U251_N5_down_and_U87_N5_down
Caption: representing 52% for U87 and 48% for U251 (Fig. 7a, Supplementary Excel Data File **3**)  Supplementary Excel Data File 3
Genes (216): ACKR3, AFF2, AGPS, AIF1L, AMBP, AMPH, ANKRD1, AOAH, APPL1, ARHGAP22, ARHGEF6, ATP8B1, AUTS2, AZIN2, BDNF, BHLHE41, C5orf46, C6orf141, CACHD1, CACNG4, CADPS, CAVIN3, CCDC3, CCL2, CD70, CDH3, CELSR1, CHRNA9, CMTM8, CNN1, CNTN1, COL11A1, COL12A1, COL14A1, COL2A1, CPA4, CPA6, CSMD2, CXCL14, CXCR4, CYP24A1, DACT1, DAPK1, DCBLD2, DCLK1, DLL1, DNM3, DRAXIN, EBF1, EFEMP1, EMILIN2, ENC1, EPHA5, ERFE, ESPNL, EZR, F2R, FABP7, FGF13, FGFR2, FGFR3, FHDC1, FHL2, FILIP1L, FOXC1, GALNT17, GAREM2, GATA3, GDF6, GFAP, GFRA1, GJC1, GPC4, GRIN2A, GRIP1, GSX2, HAS3, HHIPL2, HMGA2, HOPX, HPD, HS3ST3A1, HS3ST3B1, HS6ST2, HSPA12A, IL11, IL17D, IL17RD, IL6R, ILDR2, INHBE, IQGAP2, IRX1, IRX3, IRX4, IRX5, ITGB4, JCAD, KANK4, KCNH1, KCTD4, KHDRBS3, KRT5, LAMA1, LMO4, MALT1, MARCHF10, MEST, MFSD2A, MMP24, MMP3, MOXD1, MSI1, MYLK, NEXN, NFIB, NKAIN3, NKX2-1, NLGN4X, NLGN4Y, NPAS2, NRXN3, NTN1, NTRK2, OVCH1, PALLD, PAX7, PBX3, PCOLCE2, PDE1C, PDGFRA, PDIA5, PDZRN3, PGM5, PHLDA1, PI15, PKIB, PLCB1, PLCE1, PLEKHG1, PLXNA4, POPDC1, POPDC3, PPP1R14C, PRDM16, PRICKLE1, PRRX1, PTGER2, PTPRG, PXDN, RAB39B, RBM24, RGCC, RGMA, RGS20, ROR1, ROS1, RTL3, SALL3, SAMD4A, SDC2, SEMA5B, SEMA7A, SFN, SFRP1, SFRP4, SH2D6, SH3RF2, SHC4, SIRPA, SIRPB1, SIRPG, SLC16A14, SLC1A3, SLC2A8, SLCO5A1, SNAP25, SOCS2, SORBS2, SOWAHD, SOX21, SPAG17, SPOCK1, STAC, STXBP6, SULF2, SVIL, SYTL2, SYTL5, TACR1, TENM4, TEX15, TGFBI, TGM4, THSD1, TLN2, TMTC1, TNFRSF19, TNIK, TOX3, TPM1, TRIM2, TRIM62, TRIM9, TSHR, TSHZ1, UNC5C, UST, VAV3, VSNL1, VSTM2L, WNT3, XKR4, ZNF395, ZNF423, ZNF536

Column: 41598_2019_39473_MOESM4_ESM.xlsx-Common_U251_and_U87_N5_UP-353_common_elements_in_U251_NP_UP_and_U87_N5_UP
Caption: representing 52% for U87 and 48% for U251 (Fig. 7a, Supplementary Excel Data File **3**)  Supplementary Excel Data File 3
Genes (298): ABCA3, ABI3BP, ABLIM3, ACE, ACP5, ACSL5, ADA, ADAMTS6, AKR1C1, AKR1C2, AKR1C3, AKR1C4, ALDH1A2, ALDH3A1, ALK, ALX4, ANGPTL4, ANO1, ANXA9, AOX1, APOL3, ARID3A, ARMCX1, ARRB1, ASAP3, ATOH8, BAHCC1, BATF2, BCHE, BMF, BTC, BTN3A2, BTN3A3, C11orf21, C1QTNF1, C1QTNF2, C1orf116, C3, C3AR1, CA11, CALB2, CARD16, CARD6, CASP1, CASP10, CCDC69, CCL24, CCN5, CD82, CDA, CDCP1, CDH15, CDK18, CDK5R2, CDKN1A, CFH, CISH, CLIP2, CLMN, CNIH3, COL16A1, CORO2A, CPNE5, CPNE7, CRABP2, CREB3L3, CRLF1, CSF2, CSF2RA, CTNNBIP1, CTSB, CTSS, CX3CL1, CYP26B1, DDIT4L, DENND3, DGAT2, DGKA, DHRS2, DIRAS1, DKK3, DLX3, DMBT1, DNAJC12, EDN2, ELN, EMP1, ENTPD8, EPB41L1, ESM1, ETV1, FABP4, FAM167A, FAP, FBLN2, FCHO1, FCMR, FCRLA, FGD3, FGF1, FGF14, FRK, FRMD4B, FUCA1, GDPD5, GGT1, GGTLC1, GGTLC2, GGTLC3, GIMAP2, GIPR, GNG11, GNG2, GOLGA7B, GPER1, GPR162, GPR37L1, GPR55, GRAMD1C, GSDMC, HES1, HES2, HMCN2, HTR1D, HTRA1, ID2, IFI44L, IFIT1, IFIT1B, IFIT2, IFIT3, IGFBP4, IKZF2, IL11RA, IL15, IL1B, IL24, IL6, IQCN, IQSEC2, ITGB2, ITGBL1, JAG2, JUP, KCNF1, KIAA1671, LGALS9, LIPH, LOC102724197, LRRC71, LSP1, MAML3, MARCHF2, MEIS3, MFAP2, MGLL, MILR1, MINDY1, MMP19, MRAS, MSTN, MX2, NALCN, NDST4, NFAM1, NFE2, NGEF, NGFR, NOVA2, NOXA1, NR4A2, NT5E, NYAP1, OAS1, OAS2, ODAPH, OTOGL, P3H2, PAQR5, PCDH18, PCDH9, PCDHB10, PCDHB9, PDE7B, PEAR1, PGPEP1, PI16, PIK3CG, PIK3IP1, PLAAT4, PLAC9, PLCXD2, PLEKHA4, PLEKHG4, PLSCR4, PODXL, POSTN, PPL, PPM1H, PRDM8, PROM2, PROS1, PRR15, PRR16, PRSS51, PTGES, PTGS1, PTPN22, PTPRH, RAB27B, RAB3D, RAB7B, RALGPS2, RAPGEF3, RARG, RASEF, RASGRP1, RASSF5, RHOU, RIGI, RORC, RP1, RP1L1, SAMD9, SAMD9L, SCARF1, SCN9A, SDC4, SEC14L5, SECTM1, SELL, SEMA6B, SGSH, SH2D1B, SH3RF3, SH3TC1, SH3TC2, SHISAL1, SIGLEC15, SLC12A6, SLC14A1, SLC17A5, SLC26A11, SLC2A5, SLC30A4-AS1, SLC37A1, SLC43A2, SLC47A1, SLC47A2, SLC6A6, SLITRK6, SNED1, SNPH, SOCS5, SOST, SPP1, SQOR, SRCIN1, ST3GAL5, STAT6, STMN3, SYNJ2, SYNPO2, TCEA3, TGFA, TJP3, TLE2, TLR1, TLR3, TLR6, TM4SF1, TM4SF18, TM4SF19, TMC6, TMC8, TMCC3, TMEM145, TMEM156, TMEM255A, TMEM255B, TMEM59L, TMEM71, TMPRSS3, TNFAIP6, TNFRSF14, TNFSF15, TNS4, TRANK1, TRIML2, TRPM4, TRPV2, TSPAN1, TSPAN32, UNC93B1, WFDC3, XDH, ZDHHC23, ZFYVE28

Column: 41598_2019_39473_MOESM2_ESM.xlsx-U87_N5_2FC_down-gene_name
Caption: these may overlap with previously described NANOG targets, we performed RNAseq of U87 and U25**1**  Supplementary Excel Data File 1
Genes (387): AADAT, ABCB11, ACKR3, ACTG2, ADAM12, ADAMTS15, ADAMTS16, ADAMTS9, AFF2, AGPS, AGR2, AIF1L, ALPK2, AMBP, AMPH, ANKRD1, AOAH, APPL1, ARHGAP22, ARHGEF4, ARHGEF6, ARK2C, ARL4D, ASPNAT, ATP8B1, AUTS2, AVPR2, AXIN2, AZGP1, AZIN2, B3GALT5, B4GALNT4, BACH2, BDNF, BGN, BHLHE41, C11orf96, C1QL1, C5orf46, C6orf141, CA9, CACHD1, CACNG4, CADPS, CALD1, CAVIN3, CCDC3, CCL2, CD180, CD24, CD70, CDH3, CELSR1, CHRNA9, CKB, CLDN2, CLTCL1, CMTM8, CNN1, CNTN1, COL11A1, COL12A1, COL14A1, COL1A1, COL2A1, COL8A2, COL9A2, COLGALT2, CPA4, CPA6, CREB3L1, CSF1R, CSMD2, CUBN, CXCL14, CXCR4, CYP24A1, CYS1, DACH1, DACT1, DAPK1, DBNDD1, DCBLD2, DCLK1, DHRS13, DIRAS3, DLL1, DMBX1, DNAH9, DNM3, DRAXIN, EBF1, EFEMP1, EFHD1, EFNA2, ELMOD1, EMILIN2, ENC1, EPHA5, EPHB3, ERFE, ESPNL, EXTL1, EZR, F2R, FABP7, FGF13, FGFR1, FGFR2, FGFR3, FHDC1, FHL2, FIBCD1, FILIP1L, FNDC5, FOXC1, FOXP1, FPR1, FRZB, FSD1, GADL1, GALNT16, GALNT17, GAREM2, GAS1, GASK1B, GATA3, GDF6, GFAP, GFRA1, GJB2, GJC1, GLI2, GLIS3, GLUL, GPA33, GPC4, GPM6A, GPM6B, GPRC5B, GREP1, GRIK2, GRIN2A, GRIP1, GRM1, GSX2, GTF2F2, HAS3, HCN2, HHAT, HHIP, HHIPL1, HHIPL2, HMGA2, HOPX, HPD, HS3ST3A1, HS3ST3B1, HS6ST2, HSPA12A, IGFBP3, IGFL3, IGFL4, IL11, IL17D, IL17RD, IL6R, ILDR2, INHBE, INKA2, IQGAP2, IRX1, IRX2, IRX3, IRX4, IRX5, IRX6, ITGB4, JCAD, KALRN, KANK4, KCNH1, KCTD4, KHDRBS3, KRT17, KRT23, KRT5, KRT6A, KRT6B, KRT6C, KRT75, L1CAM, LAMA1, LAPTM5, LEMD1, LMCD1, LMO4, LOXL3, LZTS1, MALT1, MAMLD1, MAP2, MARCHF10, MATN1, MATN3, MDFI, MEST, MFSD2A, MGP, MMP15, MMP17, MMP24, MMP28, MMP3, MMP7, MND1, MOXD1, MSI1, MYCL, MYLK, MYORG, NEDD9, NEXN, NFIB, NKAIN3, NKX2-1, NLGN4X, NLGN4Y, NOG, NPAS2, NRXN3, NTN1, NTRK2, OASL, OVCH1, PALLD, PAPLN, PAX7, PBX3, PCOLCE2, PDE1C, PDE3A, PDGFRA, PDGFRB, PDIA5, PDZRN3, PGM2L1, PGM5, PHLDA1, PI15, PIPOX, PKIB, PLCB1, PLCE1, PLEKHG1, PLEKHS1, PLOD1, PLXDC1, PLXNA4, PMEPA1, POPDC1, POPDC3, PPP1R14C, PRDM16, PRDM6, PRICKLE1, PRND, PRRX1, PSD4, PTGER2, PTN, PTPRG, PTPRR, PXDN, QRFP, RAB11FIP4, RAB39B, RBM24, RGCC, RGMA, RGS20, RLBP1, RNF144B, RNF217, ROPN1, ROPN1B, ROR1, ROS1, RPE65, RTL3, RTN4RL1, RUNX1T1, S100A2, SALL3, SAMD4A, SCUBE3, SDC2, SEMA5B, SEMA6A, SEMA7A, SEPTIN4, SEPTIN5, SERPINA12, SFN, SFRP1, SFRP4, SH2D6, SH3RF2, SHC4, SHISA2, SIRPA, SIRPB1, SIRPG, SKIC8, SLC15A1, SLC16A14, SLC1A3, SLC27A6, SLC2A8, SLC30A10, SLC38A3, SLCO5A1, SNAI2, SNAP25, SOCS2, SORBS2, SOWAHD, SOX1, SOX21, SP9, SPAG17, SPEG, SPOCK1, SRPX2, STAC, STAMBP, STARD5, STXBP6, SULF2, SVIL, SYNC, SYTL2, SYTL5, TACR1, TENM4, TENT5B, TEX15, TGFB3, TGFBI, TGM4, THSD1, TKTL1, TLL1, TLL2, TLN2, TMEM63C, TMTC1, TNFRSF19, TNIK, TOB1, TOX3, TPM1, TRIM2, TRIM62, TRIM9, TRNP1, TSHR, TSHZ1, TSHZ2, TTC9B, TUBA4A, TUBA4B, UNC5C, UST, UXS1, VAV3, VIM, VSNL1, VSTM2L, WNT3, WNT5B, XKR4, ZNF395, ZNF423, ZNF503, ZNF536, ZNRF3

Column: 41598_2019_39473_MOESM2_ESM.xlsx-U87_N5_2FC_up-gene_name
Caption: these may overlap with previously described NANOG targets, we performed RNAseq of U87 and U25**1**  Supplementary Excel Data File 1
Genes (598): ABCA3, ABCG2, ABI3BP, ABLIM3, ABTB3, ACE, ACOX2, ACP5, ACSL5, ACSS1, ADA, ADAMTS6, ADAP1, ADRB2, AFAP1L2, AGT, AKR1C1, AKR1C2, AKR1C3, AKR1C4, ALDH1A1, ALDH1A2, ALDH1A3, ALDH3A1, ALDH3B1, ALDH3B2, ALK, ALS2CL, ALX4, AMPD3, ANGPT4, ANGPTL4, ANK1, ANK3, ANKRD29, ANKS1B, ANO1, ANTXR2, ANXA8, ANXA9, AOX1, AP1S3, APOL1, APOL3, APOL6, AQP5, ARHGAP45, ARID3A, ARMCX1, ARRB1, ASAP3, ATOH8, ATP1A3, ATP2B2, ATP8B3, BAHCC1, BATF, BATF2, BCAN, BCHE, BDKRB1, BEST3, BEX1, BEX2, BIRC3, BLK, BMF, BTC, BTN3A2, BTN3A3, BTNL8, C11orf21, C16orf54, C1QTNF1, C1QTNF2, C1S, C1orf116, C3, C3AR1, C5AR1, CA11, CALB2, CALCRL, CAPN5, CARD14, CARD16, CARD19, CARD6, CASP1, CASP10, CATSPER1, CCDC69, CCL24, CCN5, CCRL2, CD22, CD33, CD34, CD82, CD93, CDA, CDC42EP4, CDCP1, CDH10, CDH15, CDH23, CDH6, CDK18, CDK5R2, CDKN1A, CFH, CHGB, CHI3L1, CISH, CLDN1, CLDN4, CLEC2B, CLGN, CLIP2, CLMB, CLMN, CMPK2, CNIH3, CNR1, CNTNAP1, COBL, COL10A1, COL13A1, COL16A1, COL21A1, CORO2A, CP, CPNE5, CPNE7, CRABP2, CREB3L3, CREG2, CRISPLD2, CRLF1, CSF2, CSF2RA, CTNNBIP1, CTSB, CTSH, CTSS, CX3CL1, CXCL2, CXCL8, CYP19A1, CYP26A1, CYP26B1, CYTH4, DAB1, DDIT4L, DDO, DENND3, DGAT2, DGKA, DHRS2, DIRAS1, DKK1, DKK3, DLX3, DMBT1, DNAJC12, DOCK3, EDN1, EDN2, ELF3, ELN, EML2, EML6, EMP1, ENKUR, ENPP2, ENTPD8, EPB41L1, EPN2, EREG, ESM1, ETNPPL, ETV1, EXOC3L4, F3, FABP4, FAM131C, FAM167A, FAP, FBLN2, FCHO1, FCMR, FCRLA, FCRLB, FGD3, FGF1, FGF14, FGF18, FOXQ1, FRK, FRMD4B, FST, FUCA1, FYB1, GALNT5, GALT, GATM, GBP2, GBP4, GCNT3, GDPD5, GGT1, GGT5, GGTLC1, GGTLC2, GGTLC3, GIMAP2, GIPR, GNAZ, GNG11, GNG2, GOLGA7B, GOLT1A, GPER1, GPR162, GPR37L1, GPR55, GPR78, GPRC5A, GPRC5C, GRAMD1B, GRAMD1C, GREM2, GRHL3, GRK5, GRPR, GSDMC, GSE1, GULP1, H2AC6, H4C5, HECW2, HELZ2, HES1, HES2, HMCN2, HMGA1, HSD17B14, HSD17B3, HTR1D, HTRA1, ICAM1, ID2, ID4, IFI44L, IFIH1, IFIT1, IFIT1B, IFIT2, IFIT3, IFITM1, IFITM2, IFITM3, IGFBP4, IGFBP6, IGFN1, IKZF2, IL11RA, IL15, IL1A, IL1B, IL22RA1, IL24, IL2RB, IL4I1, IL4R, IL6, IQCN, IQSEC2, ISG20, ISL1, ITGA10, ITGA2, ITGAX, ITGB2, ITGBL1, ITM2C, JADE2, JAG2, JUP, KCNF1, KCNIP3, KIAA0513, KIAA1671, KIF25, KIF6, KLHL29, KLHL30, KPNA7, L3MBTL4, LAMA5, LAMB3, LAMC2, LAT2, LDHD, LGALS9, LGALS9B, LGALS9C, LIPH, LLGL2, LMTK1, LOC102724197, LRAT, LRRC15, LRRC25, LRRC71, LRRC75A, LSP1, LTBP3, LY6K, LY96, LYPD3, MAGEB17, MAML3, MAN1A1, MAP1LC3C, MAP3K8, MAP7, MARCHF2, MAST4, MCF2, MEIS3, MFAP2, MFSD2B, MGAT4A, MGLL, MILR1, MINDY1, MMP19, MRAS, MSLN, MSTN, MX2, MYBPC1, MYO6, MYO7B, MYPN, NALCN, NAV3, NDST4, NECAB2, NFAM1, NFE2, NGEF, NGFR, NINJ1, NKAIN1, NLRP3, NOVA2, NOXA1, NPC2, NPR3, NR4A2, NRCAM, NRG2, NT5E, NXF3, NYAP1, OAS1, OAS2, OAS3, ODAD1, ODAPH, OSR1, OTOGL, P2RY1, P3H2, PAEP, PAG1, PAK3, PAQR5, PCDH18, PCDH9, PCDHB10, PCDHB9, PCSK1, PDE7B, PDLIM1, PDZK1IP1, PEAR1, PGPEP1, PHLDA2, PHYHIP, PI16, PIK3CG, PIK3IP1, PITPNM2, PIWIL2, PKIA, PLA2G4C, PLAAT4, PLAC9, PLCXD2, PLEKHA4, PLEKHA6, PLEKHG4, PLEKHH2, PLSCR4, PLXNA2, PODXL, POSTN, PPL, PPM1H, PRDM8, PREX1, PRKCD, PROM2, PROS1, PROX2, PRR15, PRR16, PRSS51, PSG8, PSMB9, PSORS1C2, PTGES, PTGS1, PTPN22, PTPRH, RAB27B, RAB3B, RAB3D, RAB7B, RALGPS2, RAPGEF3, RAPSN, RARG, RASA4, RASA4B, RASEF, RASGRP1, RASSF5, RASSF6, RBM47, RGS2, RHOU, RIGI, RILP, ROBO3, ROBO4, RORC, RP1, RP1L1, RRAD, RSAD2, RXRA, RYR2, S1PR1, SACK1A, SAMD11, SAMD9, SAMD9L, SBK3, SCARF1, SCG2, SCG5, SCIN, SCN8A, SCN9A, SCNN1A, SDC4, SDS, SEC14L5, SECTM1, SELL, SEMA6B, SERPINB7, SGSH, SH2D1B, SH2D3C, SH2D5, SH3RF3, SH3TC1, SH3TC2, SHC3, SHISAL1, SHROOM2, SIGLEC15, SLC12A6, SLC14A1, SLC17A5, SLC26A11, SLC2A5, SLC30A1, SLC30A4-AS1, SLC37A1, SLC37A2, SLC38A11, SLC43A2, SLC46A3, SLC47A1, SLC47A2, SLC48A1, SLC67A1, SLC6A6, SLC7A8, SLC8A1, SLC9A5, SLIT2, SLITRK6, SMAD3, SMIM1, SNED1, SNPH, SOCS5, SOST, SOSTDC1, SPP1, SPRED3, SQOR, SRCIN1, SRGN, ST3GAL5, ST3GAL6, STAT6, STMN3, STOM, SYNE3, SYNJ2, SYNPO, SYNPO2, SYT12, TAFA3, TCEA3, TCIM, TCIRG1, TDRKH, TFPI, TGFA, TJP3, TLE2, TLR1, TLR3, TLR6, TM4SF1, TM4SF18, TM4SF19, TMC6, TMC8, TMCC3, TMEM145, TMEM156, TMEM158, TMEM229B, TMEM244, TMEM255A, TMEM255B, TMEM270, TMEM59L, TMEM71, TMPRSS3, TNFAIP2, TNFAIP6, TNFRSF14, TNFRSF9, TNFSF14, TNFSF15, TNS3, TNS4, TRANK1, TRERF1, TRIM29, TRIML2, TRPC4, TRPM2, TRPM4, TRPV2, TSPAN1, TSPAN32, TTC39A, TXLNB, UBA7, UBE2L6, UNC93B1, USP53, VEPH1, VGF, VIT, VNN1, VSX1, WFDC3, WNT7B, XDH, ZDHHC23, ZFP36, ZFYVE28, ZG16B, ZMIZ1, ZNF488

Column: 41598_2019_39473_MOESM3_ESM.xlsx-U251_N5_2FC_down-gene_name
Caption: these may overlap with previously described NANOG targets, we performed RNAseq of U87 and U**2**  Supplementary Excel Data File 2
Genes (428): ABCA13, ACKR3, ADAM11, ADAM23, ADAMTS1, ADAMTS19, ADGRG2, ADRA1D, AFF2, AGPS, AIF1L, AKAP12, AKAP6, AKR1B10, AMBP, AMPH, ANKRD1, ANKRD29, ANKRD55, AOAH, APPL1, AR, ARHGAP22, ARHGEF6, ARMC3, ARSJ, ATP8B1, AUTS2, AZIN2, BDNF, BEGAIN, BHLHE41, BICC1, BICDL1, BMP6, C1orf94, C5orf46, C6orf141, CABLES1, CABP7, CACHD1, CACNG4, CADPS, CAVIN3, CCDC3, CCDC33, CCL2, CCL26, CCNA1, CD1D, CD70, CDH3, CEBPA, CELSR1, CEND1, CERS1, CGB3, CHDH, CHRNA9, CHST7, CMTM8, CNKSR1, CNN1, CNTN1, CNTNAP3, CNTNAP3B, COL11A1, COL12A1, COL14A1, COL19A1, COL2A1, CPA2, CPA4, CPA6, CSMD2, CXCL12, CXCL14, CXCR4, CYP1B1, CYP24A1, DAB1, DACT1, DACT2, DAPK1, DAW1, DCBLD2, DCLK1, DERL3, DGKD, DHRS3, DIO2, DIS3L, DLC1, DLL1, DMRT1, DMRT2, DNAJC15, DNM3, DOCK2, DOCK8, DRAXIN, DRD2, DST, DUSP4, EBF1, EFEMP1, EGLN3, ELAVL3, EMID1, EMILIN2, EML5, ENC1, ENTREP2, EOMES, EPB41L4B, EPHA5, ERC2, ERFE, ERI1, ERRFI1, ESPNL, ETNK2, ETS2, EVI2A, EZR, F2R, F2RL2, FABP7, FAM222A, FAT3, FGF12, FGF13, FGFBP3, FGFR2, FGFR3, FHDC1, FHL2, FILIP1L, FMN2, FOXA1, FOXC1, FST, GABRB1, GALNT17, GAREM2, GATA3, GDF5, GDF6, GFAP, GFOD1, GFPT2, GFRA1, GJC1, GPAT3, GPC4, GREM2, GRIN2A, GRIP1, GRK3, GSX2, HAS3, HBEGF, HHIPL2, HID1, HIVEP3, HMGA2, HOPX, HPD, HS3ST3A1, HS3ST3B1, HS6ST2, HSBP1L1, HSPA12A, HSPA1A, HSPA1B, HSPA1L, HSPA6, IGF2BP2, IL11, IL17D, IL17RD, IL6R, ILDR2, INHBE, IQGAP2, IRX1, IRX3, IRX4, IRX5, ITGB4, ITIH5, JCAD, KANK4, KAZN, KCNH1, KCNH5, KCNJ12, KCNJ2, KCNK13, KCNK2, KCNMB4, KCTD12, KCTD4, KHDRBS3, KIAA1755, KIF5C, KLHDC7B, KLHL13, KRT13, KRT5, LACTB, LAMA1, LAMC3, LAMP3, LARGE2, LBH, LCN2, LGR5, LHFPL1, LIFR, LMO4, LPAR1, LRATD1, LRCH2, LRRC4, LYPD1, MALT1, MARCHF10, MATR3, MEGF11, MEIS2, MEST, MFHAS1, MFSD2A, MKX, MMP24, MMP3, MOXD1, MROH6, MSI1, MYLK, NCF2, NEXN, NFIB, NFIL3, NHS, NKAIN3, NKX1-2, NKX2-1, NLGN4X, NLGN4Y, NPAS2, NPAS3, NPPB, NR1H4, NRXN3, NSG1, NTN1, NTRK2, OVCH1, PALLD, PAPPA2, PAX7, PBX3, PCDH17, PCOLCE2, PCSK9, PDE1C, PDE5A, PDGFRA, PDGFRL, PDIA5, PDPN, PDZRN3, PEG10, PELI2, PGBD5, PGM5, PHLDA1, PI15, PIEZO2, PKIB, PLAC8, PLCB1, PLCE1, PLEKHG1, PLXNA4, PLXNC1, PNMA2, POPDC1, POPDC3, PPP1R14C, PPP2R2B, PRDM16, PRICKLE1, PRRX1, PRSS35, PTGER2, PTPRG, PTPRJ, PXDN, RAB39B, RASL11A, RBM24, REEP1, RFFL, RGCC, RGMA, RGS17, RGS20, RGS4, RGS7, RIPOR2, ROR1, ROS1, RPRM, RTL3, SALL3, SAMD4A, SDC2, SEMA3A, SEMA5B, SEMA7A, SFMBT2, SFN, SFRP1, SFRP4, SFXN2, SH2D6, SH3RF2, SHC4, SHTN1, SIPA1L2, SIRPA, SIRPB1, SIRPG, SIX4, SKAP1, SLAIN1, SLC16A14, SLC16A6, SLC16A9, SLC1A2, SLC1A3, SLC2A8, SLC30A3, SLC38A11, SLC7A2, SLCO5A1, SNAP25, SNX25, SOCS2, SORBS2, SOWAHD, SOX21, SOX3, SPAG17, SPATA31E1, SPOCK1, SPRED1, SRSF12, ST8SIA2, STAC, STK32A, STXBP6, SULF2, SVEP1, SVIL, SYBU, SYTL2, SYTL5, TACR1, TBX1, TBX2, TENM2, TENM4, TERT, TEX15, TGFBI, TGM2, TGM4, THSD1, TLN2, TMEM108, TMEM130, TMEM131L, TMEM154, TMEM200A, TMEM37, TMEM52B, TMTC1, TNFRSF19, TNFSF18, TNIK, TOX3, TPM1, TRAF1, TRIM2, TRIM62, TRIM71, TRIM9, TSHR, TSHZ1, TTC6, TUB, TXK, UBASH3B, UGT1A7, UNC5C, UNC5D, UST, VAT1L, VAV3, VGLL2, VSNL1, VSTM2L, VWA5B2, WNT3, WNT5A, WNT7B, WSCD1, WTIP, WWC2, XKR4, YAP1, ZNF395, ZNF423, ZNF536

Column: 41598_2019_39473_MOESM3_ESM.xlsx-U251_N5_2FC_up-gene_name
Caption: these may overlap with previously described NANOG targets, we performed RNAseq of U87 and U**2**  Supplementary Excel Data File 2
Genes (523): A4GALT, ABCA1, ABCA3, ABI3BP, ABLIM3, ABTB1, ACE, ACOT11, ACP5, ACSL5, ADA, ADAMTS10, ADAMTS6, ADORA1, AHNAK2, AKR1C1, AKR1C2, AKR1C3, AKR1C4, ALDH1A2, ALDH3A1, ALK, ALX4, ANG, ANGPTL4, ANK2, ANKRD34A, ANO1, ANXA4, ANXA9, AOX1, APLN, APOL3, AQP1, ARHGAP6, ARID3A, ARMCX1, ARRB1, ASAP3, ASPN, ATG16L2, ATL1, ATOH8, ATOSB, ATP13A2, ATP7A, ATP8A1, BAHCC1, BATF2, BBC3, BCHE, BDKRB2, BEAN1, BLACAT1, BMAL1, BMF, BOC, BRINP3, BTC, BTN3A2, BTN3A3, C11orf21, C1QTNF1, C1QTNF2, C1orf116, C3, C3AR1, CA11, CA13, CACFD1, CACNA1G, CALB2, CALHM3, CAMK1D, CAMK2N1, CARD16, CARD6, CARMIL1, CASP1, CASP10, CCDC69, CCDC80, CCL24, CCN4, CCN5, CCPG1, CD109, CD82, CD9, CDA, CDC42BPG, CDCP1, CDH15, CDH18, CDK18, CDK5R2, CDKN1A, CDKN1C, CDON, CEACAM1, CFH, CFHR1, CHN1, CISH, CLIP2, CLMN, CNIH3, COL16A1, COL17A1, CORO2A, CPNE5, CPNE7, CRABP2, CREB3L3, CREBRF, CRLF1, CRLF2, CRYAB, CSDC2, CSF2, CSF2RA, CSRNP3, CTNNBIP1, CTSB, CTSS, CX3CL1, CYBRD1, CYP26B1, CYP4V2, CYRIA, DAAM2, DAB2, DCHS2, DCN, DDIT4L, DENND3, DES, DGAT2, DGKA, DHRS2, DIRAS1, DKK3, DLX3, DMBT1, DNAJC12, ECM1, EDN2, EFNA5, EIF4E3, ELN, EMP1, EMP3, ENTPD8, EPB41L1, EPS8L1, ERBB4, ESM1, ETV1, FABP4, FAM110D, FAM167A, FAM43B, FAP, FBLN2, FCGR2A, FCHO1, FCMR, FCRLA, FGD3, FGF1, FGF14, FLRT2, FMN1, FOXS1, FRK, FRMD4B, FSBP, FUCA1, GALNT12, GDF15, GDPD5, GGT1, GGTLC1, GGTLC2, GGTLC3, GIMAP2, GIPR, GLI1, GM2A, GNG11, GNG2, GOLGA7B, GPER1, GPNMB, GPR162, GPR37L1, GPR55, GPR87, GRAMD1C, GRIN3B, GSDMC, GSN, H2AC25, HDAC5, HEPH, HES1, HES2, HMCN2, HSD17B11, HSD3B7, HSPB7, HTR1D, HTRA1, ICA1, ID2, IFI44L, IFIT1, IFIT1B, IFIT2, IFIT3, IFITM10, IGFBP4, IGFBP7, IGIP, IKZF2, IL11RA, IL15, IL1B, IL1RAP, IL24, IL6, INPP4B, IQCN, IQSEC2, ISLR2, ITGA11, ITGA6, ITGB2, ITGB5, ITGBL1, JAG2, JPH4, JUP, KCNE4, KCNF1, KCNK15, KCNN4, KDELR3, KIAA1671, KLF13, KLF7, KLF9, KYNU, LAG3, LEMD1, LGALS9, LGR6, LIPH, LMBRD1, LOC102724197, LOX, LPAR6, LRP1, LRRC71, LRRC75B, LSP1, LTBP2, LUM, MAF, MAML3, MANSC1, MARCHF2, MCTP1, MEF2D, MEIS3, MFAP2, MGLL, MICAL2, MILR1, MINDY1, MMP19, MMP2, MN1, MR1, MRAS, MSTN, MT1A, MT1G, MT1M, MT1X, MT2A, MUC12, MX2, MYOM3, NAB2, NALCN, NAV1, NDRG1, NDST3, NDST4, NEURL1B, NFAM1, NFE2, NGEF, NGF, NGFR, NMRK1, NOTUM, NOVA2, NOXA1, NPFFR1, NR1D1, NR3C2, NR4A2, NT5E, NTRK1, NYAP1, OAS1, OAS2, ODAPH, OLFML2A, OTOGL, OTUB2, P3H2, PAK6, PAQR5, PCDH18, PCDH9, PCDHB10, PCDHB16, PCDHB7, PCDHB9, PCDHGA4, PCDHGB2, PCDHGC3, PCDHGC5, PDE7B, PDE9A, PDGFB, PEAR1, PGPEP1, PI16, PIERCE2, PIK3CG, PIK3IP1, PINK1, PLAAT4, PLAC9, PLCD1, PLCXD2, PLEKHA4, PLEKHG4, PLSCR4, PLXNB3, PODXL, POSTN, PPL, PPM1H, PRDM8, PROM2, PROS1, PROX1, PRPH, PRR15, PRR16, PRSS51, PSORS1C1, PTGES, PTGS1, PTPN22, PTPRH, RAB27B, RAB3D, RAB7B, RALGPS2, RAPGEF3, RAPGEF4, RARG, RASEF, RASGRP1, RASSF5, RHBDL2, RHOU, RIGI, RNASEL, RNF150, RNF152, RORC, RP1, RP1L1, RTN2, S100A4, S100A6, SAMD9, SAMD9L, SASH1, SCARF1, SCN3A, SCN9A, SCX, SDC3, SDC4, SEC14L5, SECTM1, SELL, SEMA6B, SERPINA1, SERTAD4, SFXN3, SGSH, SH2D1B, SH3BGRL, SH3RF3, SH3TC1, SH3TC2, SHISAL1, SIGIRR, SIGLEC15, SLC12A6, SLC14A1, SLC17A5, SLC17A7, SLC1A1, SLC26A11, SLC27A1, SLC2A14, SLC2A3, SLC2A5, SLC30A4, SLC30A4-AS1, SLC34A3, SLC37A1, SLC43A2, SLC47A1, SLC47A2, SLC49A3, SLC6A6, SLCO1B3, SLITRK4, SLITRK6, SMAD7, SMIM14, SNAI1, SNED1, SNPH, SOCS5, SOST, SPARC, SPP1, SPTB, SPTLC3, SQOR, SRCIN1, SSC5D, ST3GAL5, ST8SIA1, STAT6, STING1, STMN3, SYNJ2, SYNPO2, SYT1, TCAF2, TCEA3, TCF4, TCN1, TDRD7, TFEB, TG, TGFA, TGFB1, THBS3, THRA, TIMP1, TIMP3, TJP3, TLE2, TLE6, TLR1, TLR3, TLR6, TM4SF1, TM4SF18, TM4SF19, TMC6, TMC7, TMC8, TMCC3, TMEM132B, TMEM145, TMEM156, TMEM255A, TMEM255B, TMEM59L, TMEM71, TMPRSS3, TNFAIP6, TNFRSF14, TNFSF15, TNNT1, TNS1, TNS2, TNS4, TRANK1, TRIML2, TRPM4, TRPV2, TSC22D3, TSPAN1, TSPAN32, UNC93B1, VAT1, WDR72, WFDC3, WNT6, WNT9A, XDH, YPEL2, ZDHHC23, ZFYVE28, ZNF219, ZNF467, ZNF641
